Paper: PMC2628677 (part 4 of 5)
Gene lists read by software from the paper's tables and supplementary files (Rummagene). Names were converted to human gene symbols, whatever the organism studied; row order is not kept.

Column: 1755-8794-2-1-S1.xls-HapMap_500kb-Ensembl
Genes (2373): PAQR4, HMGA1, TLE6, TAS1R1, ZNF605, CTSD, NFYC, CLYBL, TM7SF3, S100A4, CYFIP2, MAFG, ZNF155, MCM9, SETD3, SLPI, MAP2K2, LARP6, SNRNP27, ZNF83, RIBC2, PGCKA1, TAF4B, C2CD3, APOBEC4, LRRC45, KIF12, TBCK, KCNH1, CEP112, DCHS2, HAPSTR1, LYPD1, REG3A, FKBP8, SLC44A2, JAZF1, IQCK, CMTM6, CACNA1G, STYXL1, ADAMTS13, RCN3, NCAPD2, BBS2, RYBP, MRRF, SLC25A29, XRRA1, RBM43, HAUS8, FAM234B, PHF2, OTUD6B, FLNB, OXER1, RXRA, EML3, NID2, PHYH, DRC8, ARSA, PEX7, TAF6, HSPA1L, CENPQ, PARD3B, MGA, DDX1, TMEM72, B4GALT6, BPGM, CCDC180, SLC13A1, SOCS4, TRPT1, RPL37, ARNT, SP140L, S100A6, SSTR2, MLH3, LINS1, DIDO1, ZC2HC1A, FAM234A, PDCD11, CPNE4, ANP32A, CFAP43, MDM4, MTPN, ARMC12, ANKDD1A, ZNF618, FOXRED2, TTC23, CLDN11, ATP5MK, CBX8, NUTM2A, INTS11, OR51B6, ATP1A1, TULP2, FEZ2, B3GALT1, PLEKHO1, SIX3, PIGP, NME1-NME2, BTBD2, PRKCD, PUS7L, ICA1, ASCC1, MTERF3, ZFYVE21, ENTPD5, PCBP3, BFSP2, PARP12, EIF2S1, KCNT2, PITPNB, TSPAN3, FBLL1, TMEM273, PCDHGA2, PMF1, UROC1, RPRD2, UBE2G1, TTYH2, IGFLR1, NAAA, ZNF614, CCDC28B, CEP164, AKAP10, ZSCAN32, GATA3, TTLL12, DYNC2I1, CACNA1I, VAMP1, NPAS3, NF2, CNOT4, MMUT, NDN, SNRNP40, CCT6B, PYROXD2, RXRG, HECTD2, TP53I11, ATP9B, SLC22A23, HELB, OLA1, MCPH1, C17orf75, P2RX4, F7, VWA5A, ARHGEF15, PDAP1, GTPBP4, FOXH1, C19orf47, MPHOSPH6, SMIM19, TMEM80, TMEM107, TRIM47, RCSD1, DDX39B, RPL14, EXTL2, CCDC126, NXT1, HOXA13, EIF5, CLEC18B, PDZRN3, DCTD, EPSTI1, IL11, GPD1L, ABCC4, ST8SIA5, TMC6, LCE1E, IL23R, RILPL2, SYNGAP1, SURF6, GNAS, VAV3, PANX1, STK33, CCDC86, MICALL1, DUSP18, ABCA1, IFT74, SYCP1, ANKFN1, C1QTNF1, OBI1, SPPL3, NLRP2, ABHD11, SLC35D4, GALNT14, ELP1, NHERF1, REST, HCFC1R1, EPAS1, NR1D2, EIF3J, ZSWIM5, PI4K2A, GLP2R, DIS3L, PTEN, ACTR1A, RRP7A, TAGAP, SPMIP6, CNR2, SMARCE1, IL20RB, REXO1, FANCM, TAF1B, GBP1, SIVA1, COL16A1, MXRA7, ELOVL5, MICA, ALDH5A1, ESRP1, SVBP, GPANK1, ABCA6, UGGT1, USP5, DIP2B, ZKSCAN7, GDF15, WDR70, DXO, RIGI, NLRC4, PUS3, HLA-DRB5, HSPA1B, APIP, PCP2, CSNK2A1, C3orf52, MIEF2, MED17, CDC123, ATP1B3, NETO1, ASRGL1, YIPF5, RIOK1, RPN1, RAB40B, UBE2G2, SART3, LEMD2, COX11, PIGF, RORA, IGFN1, CACNA1E, CLNS1A, VPS13A, DNAJB2, PRH2, ERAL1, SERPINA9, ZFAND5, GMEB2, ADAMTS9, MAF, TPGS2, TGM5, KCNJ14, AHSP, TTC19, SBNO2, DPPA2, TBC1D8, MECR, TPH1, ST3GAL4, CCDC107, SGSM2, PRR36, CUTA, STOX1, HHLA2, PPP1R37, P4HA2, PLXDC2, MRPL19, AAGAB, RNF138, NIPA2, ATP23, CDH23, ARSB, BCAT1, TAF11, ANKRD11, TEDC1, FBXO36, TMPRSS11B, LRRC37B, AOC1, QRSL1, GAS7, TMOD1, RRM2B, FABP6, SDR39U1, ABCC3, RPS12, RHOQ, LPGAT1, ADGRE5, KIF16B, CDH18, NSA2, ACOX3, GJC1, HPF1, PRPF6, MASP2, COLEC12, SCRG1, DTNB, EIF4EBP1, MYOM2, OTUD3, PRKCB, STX8, SC5D, FBH1, CD300E, C17orf58, ATP5IF1, HNRNPL, ADCY3, ZNF17, MAEA, SLC25A41, ILF3, FOXRED1, SLC35G2, PAX6, CTNNA2, SELENOW, CDK2AP1, SPG7, DOK4, CBARP, DPH2, TTC28, MED6, PNMA1, KIR2DL1, PLA2G2E, DELE1, RAD17, CDKN2A, SCRN2, ZNF473, SASH1, MARCHF7, SF3A1, GSDMD, FAAP24, INTS12, TCF19, EHBP1L1, WASHC4, TMEM41B, CASP8, LNP1, TAF3, SLC25A16, FSD1, LARP7, SLC7A5, NOMO3, PLEKHA8, SPATS2L, ENAH, RNASE6, IQCE, FAAH, POLR3G, RPS6KB2, RIC3, AGL, HEXD, PEX6, RRP12, PSTK, SEPTIN3, RBM27, KDM3B, CD69, GPR108, GLIPR1L1, PKHD1L1, AGGF1, EBPL, STK39, ZNF586, RNF181, CRYBB3, F2RL3, ZNF395, TYROBP, ACP5, LRP2BP, TLCD4, IFNAR2, PKD1L2, KAT7, ZFP14, C1orf115, TSG101, RARRES2, RESF1, CLPTM1L, LAPTM4B, ATP6V0A2, PHACTR1, GARIN6, OXLD1, NDUFA3, LSM11, TSPAN14, GPAT3, AKAP1, SH3GLB2, SMPD2, NRN1, OLFML1, MRPL42, CADPS, POPDC2, ZNF391, HID1, FARP2, NPC1, TGIF1, MRFAP1L1, SLC39A14, CCR8, ZNF791, NXPH3, B4GALT2, AXIN1, SIK2, RPL12, STRA8, KLHL27, ZNF324, NEUROG1, ZNF85, TMEM51, MPIG6B, MICU1, TNFRSF10D, SH3YL1, TMF1, STUM, C9orf43, MMACHC, FBXO11, MANEAL, MFAP3L, SPX, ZFP30, FAM50B, SPAG7, FBRSL1, PLA2G4C, ZNF230, WDR7, HIBADH, CDH26, UBE2Q1, CR1, ZNHIT6, MYEOV, PLXNA1, TNIP2, CCNDBP1, SCPEP1, BLNK, ZNF593, ASH2L, A4GALT, ANGPTL6, MAN1A2, SLC2A7, GNAO1, CDK10, GPATCH3, MICB, ELMO1, NFYA, CRAT, OXT, GDNF, CRYBG1, DNTTIP2, ZBTB4, C21orf91, TPCN1, OPA1, RPRD1B, FCRLA, JAM2, ADAM33, DGUOK, C10orf90, LAPTM4A, CACNG2, URB2, NCF4, ACP2, DCAF16, AP1S1, IRF8, MTARC2, WDR53, SLC71A1, SHCBP1L, RABGEF1, AIPL1, CEP350, ST3GAL3, OAZ3, C9orf78, AIFM2, TRIM63, FZD1, TEX14, DMAP1, CCDC15, STK32C, HIBCH, GREB1, ARHGAP45, ERMAP, IGFL3, CSNK1D, SZRD1, PDE1B, COMMD6, COL15A1, ANKRD26, DNAJC14, TECPR2, GFRA1, FLYWCH1, TUBB1, COMMD5, C1R, FGF9, NALCN, ENOSF1, ZNF217, N4BP2, TK2, HPCAL1, CDK5RAP2, CXCR2, ST6GAL1, PRKD1, AKNA, ZRANB1, LRRC8C, MFN1, KCNT1, RPL13, IL16, CTSW, LST1, BLOC1S2, CAVIN2, AP3M2, MRPL27, IGFBP7, POFUT2, GSTA4, ACCS, TRIM4, ZKSCAN2, HLCS, SCFD2, ZNF524, NQO2, ACTA2, HMBOX1, RBPJ, SOX6, B4GALT1, NEO1, ERI3, DPP6, ARHGEF19, MOCOS, KIAA1217, PRDM16, MB21D2, BNIPL, ADAMTS5, CCSER2, RBM33, CFAP184, PPP1R13L, ZNF506, APOBEC2, ARK2N, C1QTNF6, ZNF584, DIPK1C, PTPDC1, HSD17B8, PEX14, BTNL9, PRSS57, RAMP1, FN3KRP, ZNF263, ITIH5, METTL4, PPFIBP2, SCGB3A1, ANGPT4, LCE4A, UROS, KLHDC4, KIF1B, HEATR6, DHDH, CPNE5, SSR1, HSF2BP, EED, TMEM215, NXPE3, RARB, DIPK1A, UBAP2L, TKT, KIRREL3, ETNK1, PRR15, ADAM15, SHMT1, GPATCH2L, NAGA, LRRC1, PEDS1-UBE2V1, CCDC142, CHMP4C, SRGAP1, IFIT5, DHX38, NSMCE2, SSR3, SLC50A1, CELF4, KLRC4, MYORG, GPR35, FBXO7, KIAA1958, RHOH, UST, FOXF2, SCAMP3, SETD7, KDM1B, RALB, SUN5, HTR3C, AMOTL2, UBE3B, POFUT3, COA6, ANAPC13, BMAL1, CDCP1, LRRC57, USP20, DAP, RBBP5, VKORC1, SDAD1, NDUFA9, TNS3, CCS, ZXDC, TLN1, ZFYVE28, NDUFS5, RNF7, ECE2, MEPCE, DGKQ, SUMF2, FOXP1, NUDT7, MYH1, SNAP29, PDHX, B4GALNT3, PNPLA1, AIF1L, KIF2B, PTPN2, MGP, PTER, POMP, PTPN3, IRF2BPL, HRH1, GLUL, TRA2B, SERTAD2, ST7L, ADGRE2, DEFB129, COL4A1, SSBP4, BIRC7, UNC13B, EIF4A3, KCNK3, SUCNR1, KIAA2013, POLR1E, TMCC3, NDUFA10, NDUFB10, NME7, CHKA, GSDME, FARS2, GYPE, SNAP47, WFDC5, PTGFR, TRAPPC9, MKNK2, MFSD12, OTULIN, BEGAIN, SSPN, TSPAN32, TOM1, RILP, LZIC, CPSF1, CPT2, PAPSS2, TIMM17A, VWCE, SLCO2A1, NUPR2, SERPINF1, S100A3, LILRB4, RRN3, HLA-DQA1, MFSD2A, GGACT, CETP, CCNB1IP1, FANCC, PVALB, AHCYL1, PFN2, ZNG1E, ALK, PHACTR4, HNRNPH1, PMM1, LCMT1, ADCK1, GTPBP3, FBXO43, ZNF79, EPB41, MYSM1, NTSR1, GNRHR, SLX9, DDX51, MAX, PROKR2, GRIK1, MICAL2, MIX23, SFSWAP, SESN1, TFEB, BAMBI, SPATC1L, ZNF365, TMIGD3, HP1BP3, CD151, C4orf33, CYB5R3, EPS15L1, SERPINB9, COX6B1, NAGK, IL6, WDR62, PARS2, MED16, TRIM31, OCIAD2, CIITA, ACP6, SP4, CD22, WARS2, NOL6, GIPR, SDF2, TREM1, MCM3AP, MYH11, PRIMPOL, RGS12, C1orf198, PPP2R3C, ETNK2, SAMSN1, DAXX, CORO2A, CCDC8, CCN4, NEXN, CAB39, ARSI, AMDHD1, LARGE2, GMCL1, SCLY, FGD2, PRIMA1, CYTL1, ALDH8A1, CIB2, RAD51, ABHD10, CENPL, APC, WDR41, FBXO28, VARS2, POU5F1, CLIC4, SELENOS, S100A10, SFXN2, P3H1, RNF43, ZBTB12, ARID5B, LRWD1, CHTOP, TLR10, SLC25A25, RBMS2, VPS28, KLHL9, RRP1, CCAR2, YJU2B, SYT2, TNNT2, PPP4R4, TCF15, GGCX, CCM2, GDAP1, PHPT1, NAT2, FSTL5, RAG1, CRNKL1, CMIP, HBQ1, IGSF22, SERAC1, COMT, PLA2G4D, JAKMIP3, OR52J3, BICRA, POLR1F, ADAMTS15, NME6, FBXL6, TAMM41, C2orf69, ARFIP1, PMFBP1, TST, TMEM65, LTBR, OTUB2, JSRP1, TNFRSF8, ASB2, MFSD6, CCND1, ASF1A, VASH1, ULK3, CHPT1, CCNE1, ARHGEF3, LHPP, RAD18, POLR1H, PRDM2, GNG2, SUPT3H, FGFR2, RAPGEFL1, SLFN5, LYPD6B, BMP1, RRM2, DAPK1, SP110, RNF166, ADH6, RPUSD4, SRSF3, CDS2, KIAA1549L, RELN, ZBTB20, ATXN1, SCIMP, GXYLT2, UGDH, ATP6V0E2, PPIL1, NMRK1, WBP2NL, ITSN1, PEX11A, CNKSR3, DAAM1, AQP6, RBCK1, ABITRAM, FBXO32, EEF1AKMT2, DYRK2, PLCB1, SPIC, ING1, STAG1, NIPAL2, ZNF132, MAP3K2, MRO, KREMEN2, TCF21, SETD5, TPCN2, MRPL14, GIGYF1, TNFRSF10A, WWOX, SERPINA1, GTF3C5, TM2D2, PDGFB, OXCT2, SLC27A5, KCNN1, TBX3, GPR15LG, IRAK1BP1, SNX2, KLRG1, CSNK2B, CEACAM21, SCN1B, CHEK2, RC3H1, PXDN, SPSB2, LGALS9, NAT14, GPR39, BEND6, TMC5, ZNF587, NT5DC2, ORC3, ART4, EEPD1, GTF2A1, RBM44, CENPP, FSIP1, ARMC8, AP1AR, FOXI1, SLC25A38, NSUN2, FOXA1, NEK6, DTWD2, LARP1B, TCP11L1, CIB3, OSBPL10, TMEM184B, ETFBKMT, ROR2, ORMDL3, KLF7, ZCRB1, NDUFV3, C9orf57, CLEC3A, THAP5, CATIP, ITPA, ITK, ST6GALNAC4, INPP1, SRGAP3, TLR1, FAM13A, RING1, STARD13, HMOX2, ZSWIM1, FCGR2A, RTN2, LRRC61, PCYT1A, WIZ, ZNF25, HAS2, ERO1A, NEDD4L, SORCS2, ZACN, PXYLP1, WDR17, ZNF846, PMCH, AKAP8L, MYRFL, PITPNC1, JAK1, ILRUN, FOXC1, NDUFAF1, TMEM244, PLAT, OSBPL8, KIR3DL1, TTC9, MCF2L2, VPS13B, RELCH, NIPAL3, USP12, CRIPT, FBXL7, SLC35F5, TMED7, OGFRL1, EIF2AK1, ZMYM5, EFHB, AP3S2, CNOT9, NOP9, IMMT, PIDD1, CST2, FBXW5, PDCD2, TDRD7, IRF5, LRIT1, SPINK7, EIF2B2, CACNA1S, DCLK2, PIP5K1C, LDLRAD3, SEC16B, ZNF28, SBDS, SRSF4, CA5A, ANO2, PGGHG, SHISA6, MSH5, GP6, SLC39A7, RPTOR, TESK2, PBX2, TMC4, GLDN, MANSC1, WDR88, SLC29A1, ABCB11, MAPK9, LLGL2, BTN3A3, RMI2, WDR35, WDR73, TTC3, MAGOHB, C19orf18, PFAS, FYN, MRPL28, ACOT4, CNOT1, ADCY9, PRKAR1B, RCHY1, SUSD1, TTC24, PAX8, CDC42BPB, RAB1A, CEP170, ARL4C, SYNGR3, SPACA7, UBTF, BMP3, CRYZ, DST, PILRB, CTSH, SNX16, PNN, PRTG, FOXN3, CCP110, PIMREG, ITGB2, MRPL43, CAT, PPP1R11, TXN2, GCOM1, MAGI1, CSDE1, TUBB2A, FKBP1A, GJA10, SH2D5, MEAK7, GAPDHS, FMNL2, ANXA7, HDDC3, PLIN2, ZSWIM4, SURF1, FNDC3B, PPP1R26, HLA-DMA, GPLD1, EMC9, MORN3, C1QTNF3, POU6F1, MEF2D, SPINT2, PIP4P1, RPAP1, MEAF6, MAST1, CHML, SLC35F3, HDC, PBX4, BTBD3, MIA2, FCAMR, ZNF532, OR1E1, MOB1B, ACTL9, SIGLECL1, ORC2, LMF1, SMARCA2, TMC8, ERGIC1, THAP6, APEX1, TIRAP, SLC31A2, HIGD2B, ZNF37A, TBC1D5, DNAH7, OXA1L, MRPS9, ZNF45, ZNF638, AKAP7, SEC31A, ZNF701, GLIS3, OAS1, KRAS, FAT1, EPHA5, TRPM1, OSR2, PLXDC1, RANBP2, TAF12, NLGN2, YEATS4, INSIG1, HOPX, RPP40, KAT6A, GSTZ1, GPRC5B, ESRRG, CFL2, MGMT, TPD52L1, PTPRM, MBD1, TRMT13, ANKRD33, FLYWCH2, LRRFIP2, ZBTB14, ATG7, PNMA8A, TEAD2, CCDC141, CD247, FOXC2, GNMT, PPDPF, CD38, CCND2, NTPCR, DEFA4, CNN2, ST8SIA4, CHST11, TMED6, YWHAZ, UBA7, GEMIN4, MTERF1, NELFCD, SLC12A6, SDK1, PIEZO2, OR10A3, DPYSL4, HNF4A, RHOU, LURAP1L, FAM209A, JCAD, ODR4, PELP1, SPACA1, TESPA1, PEX5, ZBTB38, CAPZA1, ASB6, DGLUCY, NPM1, PSMG4, SYNPO, ELP5, CACNG7, NR2F2, GOLGA4, GNPDA1, ZNF687, SERPINB8, HLA-F, ACADS, PDS5A, PPP1R3B, GPR171, PLAAT3, GSTM1, FNDC11, ENDOG, FAM167A, TIMM10, GRIN2D, PCYOX1L, MYBPC2, FOSL2, RUNX3, MMRN2, TRIM6, ABRAXAS2, GRHL3, CASP9, PHYHIP, OLIG2, NRP2, TRPC4AP, DDHD2, TMEM14C, KCNK12, ASTN1, GNPAT, ICE1, RPL8, MKI67, KIR2DL4, CD79B, FTSJ3, CPNE8, BNIP5, HDAC10, HS3ST3B1, VSIG10L, FDPS, CHODL, SRR, MAP2K1, VPS13D, IL21R, MCAT, SFRP1, AMPH, SLFN12, DCLRE1B, AQP11, TARS3, RPS16, CMPK1, PPA2, MCOLN2, C7orf25, PACSIN2, BACH2, RAB15, ZFP57, SMURF2, PCNP, SDHAF2, MTHFSD, TIMM10B, IPO8, KTN1, TRIM35, MORC3, HPS1, C10orf88, NCOA1, DPEP2, TRAPPC4, STK25, AKIP1, JADE2, RAB14, CA12, UGT2A1, MTFR1, ACSL5, CIPC, TAF13, NR2F6, SGPP2, C2CD5, FBXO44, ANO7, FAM194C, KDM4C, SLC2A8, NT5C3B, LAMB1, CENPK, RNF167, TAP2, RAPGEF1, SIRPA, FZD6, ENPP4, IPO5, PCDH12, KIAA0513, COG4, CTBS, LRRC28, RSPH1, TMTC4, MRPL34, NTN5, HK1, KDELR2, VWA2, RFX7, CFAP91, HOXD10, RINT1, CELA3A, ACBD3, SETD1A, TIE1, RSU1, ZBTB16, SMU1, CLGN, GIMAP8, SLAMF9, CLHC1, CCHCR1, MRPL36, SEMA5B, RFK, SNX7, XRCC3, DOCK10, NDUFS1, DPH3, POLR2J, CILP, PFN4, GLMP, SULF2, LIAT1, NAPG, CLDN15, CDIP1, RNF10, LHFPL6, CRLS1, LOXL2, NFATC1, KAZN, PLG, EVX2, SPATA9, UHMK1, HSD17B12, ADAR, PITPNA, LCE1B, HOXC4, DCUN1D2, HLA-G, CDCA2, OR51B5, SERTAD4, PAPPA, HLA-DOA, CCDC32, EIF3C, PKNOX2, RNF144A, AKT2, TDRD9, CNGA4, ARAP1, TIMP2, OSCP1, FIBIN, ENC1, DNAJC15, YEATS2, GAREM1, PSMD3, NSUN4, PIGZ, CHI3L2, PLPP1, UTS2, YWHAB, ATXN10, FBXW8, RIN2, SMG6, SAMD12, CAPG, ENGASE, RAD51B, SHANK1, STK3, TTLL1, STIM2, OR8J3, LZTS3, HDLBP, SF1, ALX3, SMPD1, SLC35G1, UBE2H, SMPDL3B, TMEM156, SKAP1, VAMP4, KRT86, TNS2, ELAVL2, ZNF510, EPDR1, TMEM200A, SLC37A1, SPTLC2, SRSF12, ART1, HS2ST1, SIK3, TAF5L, AHI1, ABTB2, GHRL, ACKR2, SULT2A1, GFM1, BCL2L13, CREB3L4, OR5BS1, EPHX3, ZMYND12, PACS1, CZIB, GJC2, TMEM64, LRRIQ3, PGLYRP2, MKRN2, FABP7, GSTM5, PANK2, PYROXD1, DUS3L, TEX10, ZNF165, IBA57, GLT6D1, ZNF581, PPP2R1A, SLC44A5, TTC38, GNL2, EPHB2, PROSER3, CPNE7, ZNF787, EIF3B, CAMKK2, SERPINB1, SERGEF, UQCC2, GRAMD4, CDKN1A, COL4A4, B3GLCT, SERTAD3, ZNF215, PPP2R5A, CEP89, PGM2L1, SPON2, ZNF143, ZNF438, IREB2, CACNG3, PCSK4, PDXDC1, CCDC89, USP32, SRRT, IVD, GAMT, NSD3, ATP13A1, BMP8B, SLC35A1, ZBTB42, BPTF, ZFR2, ITIH4, TMEM52B, C3, DNAJB14, GPR18, CELF2, ABRACL, GUF1, DYNLRB2, INO80C, SNTB2, COL4A3, TMED8, SPATA31F3, SPRYD4, TMEM106A, DSCC1, ERCC8, ZNF292, PRR5L, TMEM230, GAA, SLC7A7, HYCC1, IQCB1, TIMM22, IP6K2, GCSH, PLA2G2A, RTN4, ZFP28, NPW, CUEDC1, DHX57, NUDT2, CACNA1D, NEIL2, ARFIP2, TRIR, NAGPA, CDKL3, CDC7, MSLN, GRK5, PLA2G5, RALBP1, TMEM218, RETREG3, MPG, ENTPD4, RIMBP2, SIRPB1, CHIA, FBXO6, LRP3, POLR2E, NANOS2, PHC2, ADI1, MEGF11, CARD8, HEBP2, CA13, ZNF551, PSORS1C1, UVSSA, PBX1, TYMP, WNT10B, POC1B, SPOPL, FMNL3, CLIC6, SLC68A1, SLC17A2, KCNQ2, CHMP3, WBP1L, AQP2, BMPER, ANXA5, TRPM7, TIPRL, CHORDC1, RIMS2, MTX1, SULT4A1, FDX1, NOM1, ARRB2, DNASE1L3, MRFAP1L2, ACADVL, CRTC2, HPGD, XKR6, VLDLR, SH3GL2, CCDC3, IRF6, UBQLNL, CENPM, TRIM13, MLYCD, ZNF644, TACR1, SPI1, TNN, CSTF3, CCDC137, CCT8, ALDH3A1, KGD4, SH3TC1, COQ5, CCNYL1, POMZP3, WDFY4, MYO1H, ARV1, RMP64, IDH3B, NSL1, NAPRT, TRIM5, A1BG, FOXJ1, IFI27L1, NT5E, HTR2B, POLR3F, MTHFS, PLEC, CCN3, SPNS3, TMPRSS2, ROR1, PRKCI, DLL1, SIRAL2, ZNF44, TCIRG1, MRPL21, SEMA6B, APTX, CCDC85A, CTSK, ENDOV, NFASC, TRMO, MRPS14, ATF5, FLCN, LMBR1, B3GALNT2, C20orf204, SLC24A5, SLC49A3, S100Z, TF, ALG6, LMNTD2, XRCC1, UBXN11, TRAPPC12, ENTPD1, MMP25, TMEM44, KRABD3, PTPA, FGF12, IRS2, CAV2, CTSC, MAP3K21, ZFHX4, LSM6, PTGIS, REEP5, FRAS1, IL26, SLK, MRPL32, VPS11, VAC14, NDOR1, HDDC2, EIPR1, DHX32, PICK1, POLE4, ZMYND8, JPH3, GP2, SLIRP, PLAC8, DTNBP1, IKZF1, KRT38, ANKRD29, FAM177A1, TMEM60, MIF4GD, UGT1A6, GRPEL1, RCL1, PRDM12, GATAD1, NKD1, SFI1, CABYR, MED29, CDA, CKAP4, PM20D2, HABP4, GM2A, CRADD, NVL, ATOSA, PSMB5, TMEM50A, APPL2, LPA, NUCKS1, ACTR2, NEK11, CMTM1, MAML1, MAS1L, PIK3R1, CAPN12, FLVCR1, HASPIN, CILK1, UBL3, CPA4, PPP1R1C, DDX27, ACOD1, TUBB6, WDR37, SAR1A, KLRC2, FFAR1, SS18, CBX6, ADAMTS1, BPIFB2, WSB2, ZNF384, PATJ, FCHSD2, OVGP1, PAM, TEKT5, GUSB, KLHDC10, C2CD2, ANGPT2, FLI1, PIP4K2A, ARHGEF10, PIGN, MRPL30, METTL14, RHBDD1, SPMIP4, SIRPD, CAPZA3, SGK2, LARS2, TSPAN1, MBTPS1, TGFA, RNF144B, THOP1, EIF4A2, DIRAS2, TBCA, ACTMAP, MAVS, BAK1, SDHA, ZBTB1, FAM81B, B3GALNT1, ELAC2, ERCC2, TRMT10B, AADAT, KCNG4, CWC15, POLL, TRAPPC2L, ADAM21, SCMH1, HAO2, SQSTM1, HIPK2, NT5DC3, CLCA2, CEND1, ZNF84, PFKP, TBCEL, SLC25A26, COPS8, PEBP1, RDH10, C1QTNF4, CYP2F1, CD300A, TBC1D4, LRBA, PPFIA1, FSCB, SAMD10, EDARADD, SYMPK, GPBP1L1, TMEM219, SIGLEC6, SYNJ1, MTFR1L, NEDD9, PELO, WDR18, SULT2B1, CAMKMT, ACTL6A, LRRC23, CCDC88B, ZNF493, PTPN7, MYL6B, HACD4, GAD1, STAT6, MYBPC1, EEF1AKMT3, RNF175, PLD3, RABGAP1L, ORAI2, RPS27L, LMX1B, DNAI3, SKIC2, DUSP4, CCDC17, RMC1, CXXC1, GBP3, TMA16, PHTF1, ALKBH5, GDE1, TRPM2, IGFL1, MTG2, PLOD3, ZNF213, MARF1, SLC1A4, AMFR, C1orf74, NRXN3, AKAP13, THOC6, SLC12A7, PCSK2, KLF11, SLC9D1, RDH5, MAEL, DENND1A, ATF7IP2, KCNC4, KIFC2, PLEKHG5, ABCA12, TMEM50B, RAB11FIP2, FRRS1, PRR4, C2orf68, CLDND1, CBS, TRIM58, PROCR, TMEM8B, TSPAN10, ZNF33A, NHLH2, NUDT13, PLCB2, NUDCD1, CIAO1, RAB28, MED8, PRKRA, FCRL4, KRT81, CLEC4A, ANO5, CFAP36, PAF1, THSD4, RNPEPL1, SMCO4, MEGF9, UGT2B7, GMPR, CYP4F2, PTPRD, CAMK2D, USP36, SLC71A2, RNPEP, TRIM44, ADRB2, GLTP, BUB3, RBM47, BLOC1S5, LY6G6C, C11orf21, UBE2I, FERRY3, CYB5D2, MRGPRF, ZNF211, TBC1D14, ACSS2, TOX, VSIR, METTL27, RNF8, UBE2O, EEF1D, AP1B1, PYM1, TRIB2, RAB31, HDAC4, FAM219A, NAA35, SYF2, PHIP, CIB1, MASTL, COX17, TNPO3, ADGRG3, UIMC1, ZNF502, MTNAP1, CDHR5, TAPBPL, ZNF516, DHX36, CRBN, SYNGR1, CDC42SE1, ILF2, GPR37, INPP5K, KLHL20, CGAS, ANKEF1, PDCD4, SFT2D1, ORMDL1, USP6NL, S100A13, PSEN1, WHAMM, ABLIM2, OPCML, COMMD2, RGS3, APAF1, ERCC1, FAHD1, HROB, PGAP6, RGSL1, BRWD1, KANK3, CD177, CARMIL3, FKBP9, RASSF2, CNR1, COA1, CCDC18, RBM6, FAM110C, SARS1, CTNS, RPLP2, KIF1A, CD47, DUSP15, ZNF212, RIPK4, HERC1, UTRN, IGF1R, MDGA1, BLK, NR3C2, CAV1, RGS16, KLHL36, ARHGEF5, IFT54, PGS1, GNA12, FKBP5, MYH9, MTCL2, PNPLA3, PTTG1IP, PLPPR5, UNC5B, CCZ1, TRMT61B, IL2RA, HLA-C, TRPV6, KCNK17, CLSTN2, SSC5D, MYO1E, SNX11, OR6S1, BAZ1A, CSTB, ZSCAN29, LACTB, ERAP1, ABHD12, MTUS1, BBS9, HCLS1, TFG, DCTN5, SLC22A5, STMN4, BTN3A2, RUSC2, SLC37A2, SYDE1, ZNF695, ZNF264, KIF13B, CRTC1, ECHDC3, ABHD4, ABCF1, CCDC174, CAST, EDEM1, TTC7B, ZNF436, STBD1, CTU2, MTMR6, IFT38, NHERF4, TBKBP1, IRGC, PIGQ, TMEM220, WNT2, TGFBRAP1, TRIM7, ZNF282, COLEC10, NGDN, NEIL3, CYP4B1, MMAB, HADHA, MAD1L1, HFE, OTUD7A, VPS50, RSPH9, GPBAR1, NPHP3, CCDC92, PRICKLE1, SPATA20, RCOR1, WNK1, HEG1, ZPBP2, STK4, TBC1D1, PPWD1, SMAD2, SLC24A4, UQCRH, APOLD1, CD109, MMS22L, NMNAT3, AGA, SMC1B, ZFAND2A, NEBL, UBE2L3, PRR5, RIOK2, PAX3, DDIT4L, IGSF9, CLEC2B, CCDC167, IQSEC1, ZNF266, NLK, PTPRG, RNF19B, TMBIM1, ATP6V0E1, TUBB2B, TMEM82, AKAP3, ZFYVE19, NTAQ1, HNRNPAB, CCDC34, PYGO2, SLC26A8, STXBP2, SMG7, PSMG1, PDE4A, COLEC11, AZIN1, TNFRSF13C, TYW2, AGBL5, KANSL2, SLC18B1, SERPINA5, ZNF784, PLGRKT, EMP3, PSMD1, UMPS, SETD9, CACUL1, C6orf47, LRRC14, LDHC, PRLR, FOXA3, NDRG2, COL20A1, NDRG4, RRAGA, ZNF160, MTTP, TACC2, THOC7, SEC22C, CAMK1D, ACSF2, IGF2BP2, CPEB4, ZNF22, PLTP, LY86, SMYD4, GCLM, DMAC2L, TBC1D15, HSF5, GCK, MAP3K8, PRCP, TLR2, MTHFD1L, TCP11, BCR, ADAM11, C9orf152, CDC42BPA, DHX58, AVPI1, TIMP3, TUSC2, KRT23, RAB35, WDR48, NKTR, LDLRAD1, EIF5A, RNF19A, TIAM2, RPS9, CLEC16A, HIRA, MTARC1, ACTN1, EHD4, AFF1, MRM2, SGCZ, WFDC3, DENND3, SLC10A6, STX16, ADAT2, LRRC8B, ULK4, IZUMO4, DGKE, TNFRSF19, CCDC150, ASPM, THNSL2, IL19, MRPL54, SLFNL1, SPPL2B, ZSWIM6, NXPE1, CEPT1, PLSCR3, VIPR1, SCNN1A, ATG16L1, CYP24A1, CTSS, HCRTR2, NUCB2, NCAPG, FGF3, VANGL1
